Gene lists read by software from the paper's tables and supplementary files (Rummagene). Names were converted to human gene symbols, whatever the organism studied; row order is not kept.

Genes (5): KRT3, KRT5, KRT7, KRT1, KRT4
Column: 12903_2022_Article_2446.nxml--Unnamed_0
Caption: The mean scores for participants’ oral health knowledge and attitudes were **3**  Descriptive statistics for oral health-related knowledge, attitudes (N = 281)K1K2K3K4K5K6K7K8K

Paper: PMC9484166
